Paper: PMC8202922
Source: Rummagene, which extracts columns of genes from supplementary tables. Genes are given as human symbols even where the study used another organism, and not in the table's order.

Column: pone.0252508.s004.xlsx-Sheet1-Unnamed_1; pone.0252508.s003.xlsx-Sheet1-Unnamed_6
Caption: the highest number of active ingredients, followed by NR3C2, CA2, MMP1, TNFSF15, and CCNB1 (**S3 Table**)  Top 20 potential gene targets and ingredients of XCHT.(XLSX)  Click here for additional data file
Genes (20): ABCG2, DUOX2, CA2, MAOA, SPP1, CXCL11, CCNB1, TNFSF15, ADH1C, MMP1, PLAU, MMP3, IL1B, CXCL10, MMP9, MMP10, OLR1, PTGS2, NR3C2, AKR1C3
